Paper: PMC11783327
Gene lists read by software from the paper's tables and supplementary files (Rummagene). Names were converted to human gene symbols, whatever the organism studied; row order is not kept.

Column: oyae182.nxml-Table_2-Gene
Genes (24): BAP1, BRCA1, BRCA2, CCNE1, CDKN2A, CHEK2, CIC, CREBBP, CUX1, FBXW7, FGF6, IDO2, KRAS, LRP1B, MLH3, NBN, NOTCH2, PDGFRA, PIK3CA, ROS1, SMAD4, SMC1A, STK11, TP53
